Paper: PMC8818214
Source: Rummagene, which extracts columns of genes from supplementary tables. Genes are given as human symbols even where the study used another organism, and not in the table's order.

Column: 12955_2022_Article_1928.nxml--Component
Caption: revealed that there were five factors with their eigenvalues greater than 1, accounting for 20.0**5**  Principal Component Analysis and Monte Carlo parallel analysis of the I-GDS-15C1C2C3C4C5C6C7C8C9C10C11C12C13C14C15
Genes (10): PLAC8, C9, SUPT20H, C2, C12orf57, C7, C4A, C5, C3, C6
